Gene lists read by software from the paper's tables and supplementary files (Rummagene). Names were converted to human gene symbols, whatever the organism studied; row order is not kept.

Genes (2395): ACOT9, CNTN2, MKNK1, HJV, VWA5B2, DSTN, RNF39, ATP6V1C1, PPM1H, ABCC10, ZNF397, ARFGAP2, RESP18, CCAR2, WWTR1, NR1D1, MAFK, VEZT, ASCC1, CALM2, TMEM80, FBXW7, FXYD7, ERI3, KAZALD1, SOX7, SHLD2, CAMSAP3, SH2D3C, ATXN3L, PGCKA1, PIMREG, UBXN8, TRDMT1, NACAD, KCTD3, NARF, MTMR11, TAGLN2, WWP2, TM4SF5, TLNRD1, FAM117A, SLC25A4, MANF, NCAM2, CTSB, NUDT9, TSLIG3B, TRAPPC12, IQCB1, IGF2R, PSAP, GNG11, PLK4, WNT4, MRPL10, TWSG1, RNF123, FNBP1L, RGS2, TSR1, PHAF1, IMPA2, TMEM151B, AKAP7, CAGE1, DOCK9, SELENOI, MOB3A, MEX3C, STIM1, EEF2K, ATXN7L3, ENC1, TXN, SERPIND1, DHTKD1, CASQ2, UBALD1, TMEM150C, GNG2, PDSS1, BIVM, EPG5, CHMP6, MDP1, LUC7L2, SLC40A1, CNRIP1, FANCM, GALNT11, RAD54L2, KIAA0408, DYSF, APMAP, CAPN1, CPEB1, C15orf61, SOX5, VCAN, FXYD5, RRAS2, SCN2A, DOCK6, VPS29, PFKL, ETV4, ST3GAL1, HCRTR2, ITM2C, SGIP1, VIRMA, NBN, ARAP3, HTR1A, DRC3, CSRP2, ARPC5, FXYD6, MEF2C, PIGS, UBE2D1, STUM, BORCS7, ZFYVE27, AP2B1, ANKRD35, TSN, RXFP1, PIGB, RAD9A, DRAM2, CHCHD7, WDR35, MSLN, ITGA9, MRPL27, PRPF31, FRZB, GCNT4, LRP11, APH1B, YWHAG, SYNDIG1, PANK4, PMM1, BIRC5, ALG6, EIF3J, SLITRK2, ZNF7, NCS1, ATP5IF1, LAMC2, TOP2A, ACAT1, FIBCD1, LGALS3BP, ZBTB1, LAMB3, KATNIP, BUB1, ASB8, ARHGAP20, PLEKHH2, ADI1, RBMX, CDK2, STAU2, COL12A1, LLGL2, HMGA1, LAX1, SLC4A10, CREB3L3, DBNDD1, KCNQ5, TEF, COL22A1, ARMCX3, TRAPPC9, HMGCLL1, TCIRG1, SLC9B2, CNTN5, TMEM183A, SC5D, FABP3, TRA2A, DNAH1, SANBR, COX15, ZHX2, FAM228A, PLPPR3, PTH2R, GUCY1A2, C8orf34, SRP9, BEND6, KCNK10, RASGRP3, HLA-F, PANX1, ALS2, HDLBP, PPA1, ONECUT2, GPR26, CLPX, PCBP2, CCDC80, ACSBG1, CCDC177, SRSF4, TAP1, BRINP2, HSPA2, PPP1R21, MINDY2, PCID2, SMYD3, HIPK1, ENPP5, SCARB1, ACKR3, PEX7, COX20, PRDM1, MAP7D2, COL15A1, CEP250, NKAIN2, GSTM4, NIT1, MTPAP, PSKH1, MAST2, PXYLP1, MEX3B, COA8, NEK7, GNB4, ICMT, MT2A, CD53, FGD4, BBS10, PPM1F, PPFIA2, CHRAC1, PIK3R4, TUBA1A, KIF11, ARL16, L1CAM, TKFC, DCUN1D2, HTR5A, HMGN3, TANGO2, USP43, CDK14, DCX, PPP2R2A, INSIG1, IQGAP1, CALN1, NKAIN1, LIN9, ZFP2, BASP1, EYA3, WDR26, SLC20A2, RBFOX2, SLC7A1, SFRP1, SNURF, PRUNE2, DPH6, REXO1, TMEM97, RND3, LYN, PAPLN, NEUROG2, BACH1, YDJC, NRN1, LONRF1, REEP1, RHEB, ZMYM1, HAUS8, FBXO30, CLIP4, CCDC28B, KIAA0753, ZNF423, SUPT7L, STX4, AACS, DOK3, STMN1, CDKN2D, RNASEH2C, CFAP61, PTCHD1, TRHR, MRPL55, SAXO6, BRD7, CALR, ASB18, DDX5, SLITRK4, NOSIP, HMGCS1, NDUFAF2, C12orf43, TMEM131L, RTL6, SBK1, ALDOA, UGDH, ARHGAP22, CIBAR2, ZCCHC24, ACOT7, JRK, PIGL, GPI, TRIOBP, ENTREP3, USPL1, CBR3, SAMSN1, P2RY12, IL34, OLFML2B, AK8, MKS1, TSC2, CDC42EP2, PCDHB5, DERL1, SYAP1, NYAP2, PRKCZ, CDH23, KLF8, ZER1, SPACA6, NCF1, PHF7, BMERB1, CCT4, NUDT14, RAC3, OSBPL1A, CNTN1, STAG1, GLRX, AAR2, PRMT2IP, TRMT61A, SRSF11, TMEM229A, C1orf146, PER3, ZNF382, CLVS1, PCDHA8, KPTN, CLIP2, ARHGEF39, UBA6, RHOQ, SRGAP1, LY86, SAMD12, KNSTRN, SRPK1, ARHGEF25, SNX10, FBXW4, NUP42, KLHL35, SMCR8, PADI2, GTF3C1, RAF1, JAKMIP2, NWD2, DTD2, P4HB, CGREF1, RTF1, URGCP, STARD4, GNAI3, MPHOSPH9, CTR9, EFCAB12, SLC9A8, ALDH5A1, RWDD2B, GPR12, CEND1, RPP21, SEMA3E, CFAP74, ECHS1, SEPHS1, KLF3, RNPC3, GUF1, INO80C, EHBP1L1, MAP1LC3A, TPI1, SGO1, DDX47, GABPB2, TUBB, WDR44, SETD6, PPOX, GPLD1, GALE, RCN1, NAT14, AKAP19, MINDY4, KLHL26, REXO2, SNX19, DHCR7, ZNF790, CTSF, FKBP1B, RALB, PNCK, HECA, LPL, TADA2A, NIPA1, MYL6, VSNL1, LTA4H, ATP5PO, PEX14, ESPL1, KIF22, NKX3-1, COQ8B, ABHD10, GSE1, PKIA, OOEP, CLASP2, SNX7, PPP1CA, KMT2E, CZIB, TUBB2A, ADAMTS16, ATMIN, PIM2, RBM15B, TTC22, GRAP, DIRAS2, ATP5MC1, FOS, ERCC6, TMEM50A, RPL10A, CCNB1, CHRDL1, ARMH3, ZC2HC1A, NFRKB, SAMD10, KCNQ4, TTLL1, CKAP2L, B3GALNT1, RRAGB, SLC35F1, NSG1, ZNF804A, ZSCAN25, GSDME, ORC3, EMCN, WNT10B, FAM111A, NOMO3, CLMP, STX16, DHX38, RNF126, CDCA2, ZFHX4, ADISSP, ROCK1, CCDC186, MAPK15, TSKS, SSH3, RIC8A, RACK1, KLF6, SPTBN5, ATAD3C, PIBF1, FRMD3, STAT1, GOLGA4, TTPAL, PTPN2, TSC22D1, PXN, SLC25A39, MATCAP1, PCDHA11, CDKN1B, OTULIN, TM7SF2, ATP8B2, FUNDC1, GALNT16, FCHSD1, PML, C6orf118, STMN4, DOK4, HEMK2, EDEM1, FKRP, DHPS, PGM2L1, SARS2, HFM1, ARHGAP33, PPP1R26, HNRNPA2B1, REEP2, CSMD3, CFAP96, PPP1R3C, ERCC6L2, PDGFRA, CD180, API5, CWH43, ST8SIA3, PBK, TBCEL, CAV2, MRPL51, CKAP2, PRKX, NPY2R, DHRSX, ZNF582, DAP3, MAPRE3, ARAP2, DYNLL1, RHOF, SLC39A10, MKX, SEC23A, MAP2K5, RNF19A, FMN1, SNIP1, SND1, TTC34, ZDHHC1, SPHKAP, MAN2B2, IFT22, MAGED2, SH3RF3, METTL26, VPS39, SLC2A14, LDLRAD4, DMTN, SHOC2, RTN2, NOC3L, KDM4A, RXRA, FAM229B, HPGDS, MRPL48, SCNN1A, WWP1, ST6GAL2, RGS10, ARFIP2, CCSER2, CHMP2B, H4C11, ROBO2, PFKP, TMEM181, ZFTA, PRRG2, FICD, MEX3A, ABHD16A, VASP, FLI1, NDRG1, CPNE8, TLCD1, PANX2, GARNL3, SUGP1, NPHP4, PRKAA2, TMEM150A, SNAPIN, SH3BGRL3, UBE2E3, RING1, ACTR8, CCDC88A, MAB21L1, TLK1, USP22, NDRG4, VLDLR, HMMR, SETMAR, RNF114, MET, GLYCTK, ELP2, ANXA7, OXLD1, GJA1, TAFA1, AKAP13, TUBG2, ZEB1, COIL, PLAAT1, ARHGEF33, GTF3C5, SLC35H1, FABP5, CATSPERZ, SPAG9, VDAC3, HBP1, SPOP, ATG9B, SLK, MLX, YEATS4, DDX59, SESN2, DSE, C17orf58, ZFP57, NOP53, TRIM67, NAGA, JPH4, PIF1, TYW3, URI1, POU6F1, SSBP4, ANTKMT, ZNF426, FBXL4, LYRM7, CEP63, ATP5F1B, KIF21B, PLEKHA3, EID1, SCX, CBX7, PGAP4, RAB3GAP1, CCDC184, ST6GAL1, WNT9A, PPP2R2D, HSD17B11, THRA, AGTPBP1, LHFPL2, RAB6B, YBEY, ZNF414, NPDC1, KATNAL2, MEX3D, DCPH1, TRPC1, SLC38A3, ZNF446, GYS1, KLF15, ITGAM, NSUN7, STX7, PLCB4, SGO2, ATL1, IZUMO4, PALM2AKAP2, RCOR3, BOK, TTC38, CPSF4, CPLX3, SCG5, HTR1B, SAPCD2, KIF20B, BFSP1, HLF, SETD3, MRM1, STC1, ULK2, EXOSC8, RAPGEF6, CAV1, CLEC11A, PDGFB, SRL, CDK5RAP3, CSF1R, MIDN, ANKRD45, TMEM209, GLT8D1, RASAL3, CHRNA7, TM6SF1, GJB6, GABARAPL1, CRAT, RRP7A, PKN1, BTD, ZC3H6, BOLA2, TARDBP, KANSL1, RGS11, CDKN2C, CDK6, THAP2, WDR11, TTC8, MTX3, SYT11, NAA38, USP30, MATK, DIXDC1, RPS6KL1, SPRY3, SLC26A6, SGTA, PPP1R17, DOP1B, MAOA, ASPM, CDKN1A, TBC1D16, VPS45, RO60, STAMBPL1, FDPS, MSMO1, CAMK2G, EFR3A, ATCAY, LONP1, CENPA, ZYG11B, KIAA0319, GRHPR, NPTX2, LMAN1, CDC37, CNNM4, SRI, RAD51C, CWF19L1, AQP6, VOPP1, GMIP, PNISR, PCDHB12, RNFT2, TMEM120A, NCALD, MVK, CDC42EP3, UBAC2, MAP2, LAMA5, NACC1, ME1, RTL1, AMER3, NPAS4, ARK2C, SLC25A5, RASL11A, COQ8A, SERF1A, SLCO4C1, CYGB, FAM184B, CDIP1, MPG, HAS3, PCDHB15, TNNT2, ZNF18, VASN, TBC1D20, OARD1, STMN3, SHC3, OPHN1, RABGGTB, RHOC, SCRT2, CPLX1, TMEM260, ERLEC1, VPS52, SBNO1, PTN, CHD1L, RRM2, NAMPT, TLCD3A, ADCY1, EPHA8, ZFP90, DNAJC12, VMA12, CCT3, ROBO3, RALGPS2, JPT1, NME1, ARHGDIA, FAHD2A, SNX21, WEE1, AP1M1, UBXN10, HABP4, DYNC2I1, H2AX, ADAM19, FUZ, DTX4, KCNK2, TUBB6, SERGEF, CCNA2, LAMB1, CD200, NRDE2, COBL, CDCA3, FRMPD4, DHRS7B, MYO1C, FLOT2, ZNF274, C1orf198, UBE2C, CHL1, DCAF12L2, HMGCS2, HCFC1R1, PHC1, SLC16A13, ZNF276, WASHC3, NSDHL, FBXO38, THPO, IDUA, ACTR5, ENO3, SUN1, INTS6L, DNAJB12, IPCEF1, RPS18, OMG, IFTAP, FABP7, MEA1, C1orf53, DBF4, SSBP1, HNRNPAB, ECT2, PTGER3, CD163, SELENOM, SHKBP1, ATG13, ST3GAL2, CLCC1, IQCC, APLNR, KLHL24, HNRNPH1, EPN2, ARHGAP30, ARPC1B, MLLT11, OCRL, FUBP3, SPC25, YBX1, RARG, NUMBL, NUP210, PMS1, POLR3A, TAGLN3, BCL7B, SRM, KIZ, HS2ST1, ANO4, RIC3, METTL3, UBXN11, HEY1, BUB3, SP6, DPYSL3, COCH, TRIM35, TRPM2, CDC42, CRHR1, HBEGF, PHKA1, PLCXD1, COMTD1, CTPS2, NKRF, TNIP1, CACNA2D4, CFAP90, ATP2B4, SPATS2, TMEM44, LRPAP1, KCTD20, MAPK7, FAM149A, NKAIN4, ARHGEF28, SELENOW, CCNG2, ADCK1, ETV1, TRPV2, NASP, SEC22B, ANXA6, PRELID1, ATG4B, CA8, EEIG2, KLHDC9, BBS2, PDIA3, DOP1A, SETD7, C19orf12, CYCS, EBP, RPS4X, TIGAR, TMEM8B, DCP1B, ELAC1, FBRSL1, DCLRE1A, NPBWR1, SLC16A3, APBB1IP, RAPH1, ELOVL6, CFAP46, RASGRP2, SLC27A3, SPDYA, CLINT1, ANKRD13B, DPY19L4, ZGRF1, MEF2A, PRMT8, TRAPPC10, SCN9A, SFI1, RHPN1, ZSWIM1, UGP2, CCM2, RAP1B, PNLIP, PIP5KL1, ADAMTS6, TRIM39, CCNQ, GOLGA5, EIF4H, B4GALT5, PHACTR3, ARHGAP42, MPP2, ANP32B, AURKB, PRRX1, STX3, ZNF821, EMC9, CD44, HCN3, IL10RB, SPIN1, WSB2, PTRHD1, MYO1B, KCNK4, HTR2A, CCDC149, CACNA1S, GSTM2, MPEG1, ADAP1, UHRF1, ACP7, NRSN1, NLGN1, WDR24, CCDC91, VSIR, CLEC18A, PRDX2, RNFT1, NACA2, SRRM1, KCNH7, SPTBN1, PIEZO1, BSCL2, ITGB1, KLF7, STARD8, KLF12, PLEKHO1, PLK5, CEP162, TMED4, ARPC2, SRGAP2B, PLCXD3, ARMC6, DPYSL5, MGLL, SLC60A1, WIPF2, CFAP97, SLITRK5, TSLIG3C, RUNDC3B, NT5C3B, RBM41, FNDC9, PCBP4, GMPPA, RUSC1, SDF4, IFNGR2, TBC1D9B, TCEAL9, MAN2C1, TRIM2, HAP1, S100A10, NPHP1, TECPR2, PRSS12, MMP15, SLA, PRC1, SYNCRIP, ABCB8, TSPAN17, CENPO, PURG, LRRC8C, CRMP1, TRIM44, TBXAS1, CNOT10, PER1, LYNX1, GNL3, ANP32E, HSD17B10, MCUB, TM9SF2, M6PR, ZNF212, ACAT2, SQLE, NFE2L3, ANKRD6, ALG14, AR, CAMKK2, AFF1, CHCHD10, SKA1, MYO1H, PRDM16, FAM131B, GLI1, CR1, NAE1, ESRRB, TAF3, KIF6, SLC50A1, GPR137C, CDC42SE1, VGLL4, FAM114A2, GHITM, TRUB2, LEFTY1, RASL10A, C11orf87, ANP32D, BRSK1, ZCRB1, SERF2, NTSR2, PGS1, SH3GLB1, FGF14, MYT1L, PBX4, KNL1, TTI1, CDK1, RETSAT, RTN4, PCDHA2, TMOD2, TIMM29, SLC39A8, GGACT, CTF1, ETHE1, AK1, OPCML, NSUN4, ING1, COPS7A, CORO2A, LDB2, CDCA5, TOLLIP, KIFC2, ZNF717, GSTZ1, MYL12A, CCN2, EPS15, TDRD5, FHAD1, KLF13, ABCG1, FARP1, GABRA5, GNB1, TTC9B, P2RY13, GTPBP6, PLP2, IRF1, PAK5, TRPM4, TBXT, ANKRD13D, TP53, PRRG4, PNMA8A, LENG8, SREBF1, ATP11C, PIK3CD, CWC22, OPRK1, UFD1, DNAJC11, PLK3, CPNE9, JAKMIP3, SMARCAL1, IDH1, SCD, ANKRD37, STX17, PLXND1, RBSN, CD24, PCGF3, SSTR1, NVL, FADS3, SP2, MIPEP, KLHL4, ADGRL4, CX3CR1, RPL23, ANKRD33B, GRIA3, LARP7, ADCY4, NPRL3, RHOJ, RANGAP1, C1orf54, PELI3, NAP1L2, ENGASE, NNMT, MROH8, CAMK1D, DNAH2, NFAT5, CFL2, KCNB2, ATP4A, MARCKSL1, TTC9, ACSF3, MED23, CLIC1, HEBP2, PARD6B, DCLK2, SREK1, ARL8A, CACNA1B, KLHL23, FSTL1, IL17D, ZNF541, SIPA1L3, VSTM5, DPYSL2, NYAP1, FKBP3, PLA2G4E, RXFP2, EEFSEC, LRRC42, TPM3, RDH11, ARHGAP26, ADSS2, CHODL, INCA1, TRIM59, UBA2, PRAF2, CEMIP, RAB31, PHIP, CGRRF1, E2F3, PLPPR5, KCTD10, BMS1, DDHD2, NRGN, RNF216, EPM2A, AP3S2, GPRASP3, SNX14, EME2, NOVA1, BOD1L1, CARMIL3, OLIG2, CDC14B, NUBPL, MLST8, ESYT2, PYROXD2, ERC1, ITGA8, NUDT15, ERN1, KCNQ3, TDRD9, TES, FTL, SLC6A12, PVR, TRPC3, LRFN5, MYCN, FLNA, FAM219B, YIPF2, PTPN5, FSD1L, KDM8, MLH1, DKKL1, NXPH2, NRBP2, BRPF1, CRYZ, UQCRH, TPM4, PTPN12, NRAS, ARFGAP1, LIN7B, MAPT, ALKBH3, GLIPR1, PC, LZTR1, PEA15, GPR85, SIK3, SLC6A20, PFN1, SLC1A4, MYADM, RAB26, RBM3, MAMLD1, TAF6L, PMVK, NSUN3, CRIP2, LANCL1, CACNG4, FANCL, NLN, USP21, RHOBTB1, MRI1, C7orf25, LBH, FADS6, CALCRL, ERC2, DENND6B, CERS4, MYO19, GANC, SCN3B, NLRX1, ITK, TFCP2, SNW1, ADGRD1, NREP, ARHGDIB, VASH1, HRH3, KAT7, DIDO1, TNFRSF19, MGST3, CLTB, ACTB, KCNV1, SMG9, TRAF4, PSMC3, PPP1R8, DYNC1I2, WDR25, PIK3R1, AMER1, POLL, IMPA1, YBX2, TRAPPC4, PMAIP1, GLB1L, UBA5, INHBB, NECAP1, IL17RE, MEOX1, AMACR, PGAP3, SLCO5A1, LIX1L, DYNLT1, EBPL, RIOK1, CDK2AP1, CNTNAP5, TBC1D25, APLN, NPY1R, NRBP1, PCLAF, B4GALT6, JAZF1, TXNRD1, DARS1, TBC1D22A, PIGQ, ACTMAP, MYH7, NTAN1, TRIM13, TTL, DGLUCY, ATOSA, WNT7A, KITLG, NSMAF, HRH2, COA7, MAPK11, UPB1, MZF1, ANGPT1, CORO1A, APEX1, ACSL5, RSRC1, LIPJ, TMC3, OSBPL10, PCYT1B, RAB11FIP3, PFKFB3, LRRTM4, HDAC3, LSM11, PALM, ANAPC16, KPNA2, SLC6A15, NR1D2, CABCOCO1, AEN, HOOK3, GPR146, NEIL2, SHQ1, YIPF4, ITFG2, PACRGL, CLCN7, USHBP1, DCDC2, OTUB2, METTL14, MSH3, YBX3, COPG2, CSNK1G1, KIF2A, PPP1R14B, CYB5D2, ZNHIT1, HMG20A, IGF1, LDLR, CORO6, RUFY1, SBDS, ARMCX1, SLCO1C1, FAM234B, PLCD1, HAGHL, INPP5F, NAA10, NPAS2, PDXK, CYB5R3, HEMK1, PRKAG1, TMEM74, VWC2L, ZHX3, TUBA4A, TMEM35A, FNDC4, TMEM196, RAB33A, PRKAG2, TPP1, PPIP5K1, MTG1, C8G, KALRN, B4GALNT1, PGAP6, METTL27, B3GNT5, FUCA2, SSC5D, YLPM1, GPR75, DLGAP5, COQ7, HYCC1, PRODH, ANKRD34C, SIL1, SRD5A3, SRSF3, TAB1, BZW2, SPAG7, AMY2B, LDHA, METTL16, FGFRL1, GNAO1, SLC2A6, EPOP, UBL4A, CASD1, MVD, STARD3NL, DMRTC1B, EGF, CCDC71L, CCDC106, CLVS2, GABRB1, RGS19, NALCN, KDF1, GABARAP, CEP85, PAQR6, FBXL2, MSL1, SHC4, CNTN6, DCAF11, SCN3A, PPFIA4, CD74, ACTG1, MTCH2, B3GALT6, PNPLA7, CGN, PCDH12, CYP51A1, YWHAZ, ARLN, RHOU, H2AC25, ADD3, C6orf62, CDK5R1, MLLT6, CYBC1, EIF1AX, HLA-DMB, EFNA3, SIAE, MGAT2, SLC9A9, ZKSCAN4, PPP2R5B, ESPN, PLRG1, TNK2, ITGB3, IFIT1B, ZRANB2, EIF2B3, GPATCH4, TMEM175, UCHL1, RPL27A, GAS6, GNG4, HERC3, BTBD1, TMEM161A, LRRTM2, SIGLEC6, ATPAF2, TXNL4B, IFT81, PPIA, WNT7B, GRM3, SUZ12, ZNF485, UCK2, HINT1, ACSL4, SLC2A13, XYLB, CDC42BPA, GEN1, TCTA, SNRNP200, SYNM, CDH9, VEGFB, PTGES2, PCDHA3, ARRDC3, TUT4, NOP2, IGFBP2, ADRA1A, CSPG5, CARD10, NHLRC3, GON4L, CREB3L1, ANKLE2, ENDOV, LRRC75B, DDRGK1, TTLL11, LASP1, SCAP, LMNB1, FGF10, PIGP, MTSS1, PLCXD2, TTI2, RBBP5, AGBL3, EBF4, AIF1, GAP43, CCND2, DHX30, BCL2L2, HTATSF1, TONSL, HELZ, MAPDA, CPE, ZDHHC2, SULT2B1, SLC35F6, COPS8, FLRT1, STK36, DGUOK, SDF2, UBQLN4, CPPED1, PDE7A, CYRIA, NMNAT3, CDCA8, ATPAF1, TMEM248, CSRNP1, EIF4G2, RHOBTB3, MRPL12, DNLZ, ABLIM3, NRARP, STMN2, PTTG2, PCSK4, NT5C, ZNF786, FGF13, TMEM151A, BCLAF1, RAB9B, GRIA4, TEKT4, TOM1L2, MED16, METAP1D, PTPRZ1, MTA1, CENPT, SLIT2, CAMLG, FAAP100, SKAP1, RABL3, RALA, LHPP, PRKAB2, CASP1, LCP2, CARF, PFN4, HMBS, LRRN3, RPL12, C4A, FLOT1, OAS1, GPR176, NRIP3, CFAP119, GBA1, DTWD2, ETNPPL, ACBD5, AKIRIN2, PLAGL1, IVNS1ABP, HERC4, CASP3, MTR, YWHAH, SPEF1, TRAK2, CNOT2, RPS26, NCAN, HDAC10, TGOLN2, CLEC2L, RFX3, FRS2, SLC39A3, C20orf173, MCM3, CCDC17, DDAH2, CREG2, TMEM201, MSI2, ZNF740, SDAD1, JOSD1, STIMATE-MUSTN1, CCDC116, DELE1, FAM227B, CDC42BPG, RDH14, OSTF1, LCK, CCDC157, KIF23, NUCLEOLIN, APRT, ARL2, ERICH6, L3MBTL1, MIF, EID2B, SLC12A9, TFAP4, PLXNA3, DPF1, MAP3K5, MFAP3L, CISD3, DLGAP3, DAAM2, SPRY4, CPNE4, CSGALNACT1, DSEL, RNF4, ATXN7L3B, IFT80, PEF1, SGMS1, NCAPD2, MKI67, GALNT15, VWA8, DNAAF11, EIF4A1, VSTM2B, LRRC61, STK38L, DHX57, AP1G2, GPX1, TUBA1B, FJX1, ARL6IP5, SNX6, UPF3A, PEX1, KCTD7, TXNDC5, CD34, PANK1, ITIH3, NPC2, PPP1R1A, BAP1, NDST1, CLN6, AKAP12, LIMS1, ECH1, NMT2, PCDH11X, TMEM18, MBLAC2, SLC35B3, AMPH, PDHA1, SLC1A6, B4GALNT4, IRGQ, HELB, RUFY3, PCYT2, BCL2L11, NUSAP1, APC, NDUFAF5, RORC, TRAM1L1, PCED1A, RGS7, TMEM200A, ERO1B, HMGCR, PAN2, ZCCHC12, ADD2, INTS8, MIS18BP1, NHLH2, C2orf80, RAB3A, FAR2, ODF2L, CCNB2, SBF2, TTLL13, FCHO2, ATF4, EMC8, TOP6BL, THY1, GRAMD2A, SLITRK3, NOP16, ARGLU1, MRAP2, MRPS9, MASP1, COX5A, PAM, PNO1, THBS3, JAM2, KPNA1, FBXW9, AP3S1, UNK, TUBB2B, OXCT1, RPS19, RASD1, PRR11, TMEM145, SYT4, NCAPD3, NEIL3, SAT1, SMPDL3B, PTPRC, TSPAN33, MBTPS1, MRPL18, CCDC158, GTF2IRD2, FAM124A, VSTM2A, RNF207, SH3BP5, PIP4P2, MYCT1, CSTF2T, NEGR1, PPP1R18, ABCE1, CEP55, HNRNPDL, OGDHL, NCAPG, OTOF, GATAD1, CRACD, MTX1, FBXO7, NECAB1, RNASEL, DMAP1, NECTIN3, FAIM2, METRNL, CDKL1, EFTUD2, RAB2B, RAB6C, ESS2, MFAP1, SF1, SLC16A4, SYTL4, RAB1B, UBE2G1, BAG1, GNG3, DTYMK, PNMA1, YWHAQ, WFS1, D2HGDH, ZNF711, RASSF7, SLCO2B1, SCRT1, MPP1, RPL41, DYNC1LI1, KCNS2, HRK, LTBP3, RIT1, MRPS10, RHOV, SAT2, AGBL5, BACH2, PLEKHM2, NEURL1B, PALM3, WBP11, CBR4, PLCH2, C17orf75, RPS11, SLC39A5, EMP1, PSMF1, SPICE1, BDH1, FIG4, GDI1, DIO2, PTPN9, PIGG, SLC7A3, LUZP2, RASGRP4, KCNA4, FAXC, CYB5A, KIAA0319L, SCRN3, LRRC43, ZNF367, PCDHA9, AP2M1, DDX42, TUBB4B, H1-2, DPP8, EDIL3, GCA, GK, NQO1, BTBD8, PDE4DIP, ARHGDIG, KRT12, GRB14, FKBP4, ARHGAP15, PNPO, FMOD, RNF6, SEMA3A, CLOCK, ERAL1, SLC45A4, SLC38A5, ULBP2, CPSF1, PPFIA1, RAP2A, LIN28B, GDF11, COL11A1, SFRP4, UNC45A, AP1B1, CCDC191, CSNK2A2, ZPBP, PHKA2, CLCN2, TRIM41, TRIB2, IQSEC3, PMM2, ZNF777, TPM1, SFXN3, DENND1B, ZFP30, GBE1, GAB4, PREPL, SLX1A, RSPH4A, WDFY2, DYNLT5, STAM2, SMC4, ATAD2, RPL21, RNASE4, TGFBR3, ZNF664, IFT52, ADCK2, IVD, TRIP12, RNF19B, MYCBPAP, ZBTB20, TRPC5, TSBP1, HNRNPH2, COPB1, TBCE, SZT2, PPP1R3F, GSTO1, CAMK4, MRPL2, RITA1, GATM, COL5A2, TOMM40L, ENTPD1, KCNH8, MARS2, PAMR1, SORCS1, VEGFA, B9D2, THG1L, EMP2, SEPSECS, SLC20A1, TAF5L, RBM43, KRABD5, IFT122, CDO1, ST7, FDFT1, CHML, CIRBP, PDP1, NUF2, DNAJC16, TTK, JAG1, GLRA2, SLC29A4, ZNF562, LGALSL, LCMT2, TFRC, ADAMTS15, NOP56, FHL3, DSTYK, OLIG1, ADAM15, SLC26A11, LEMD3, VCPKMT, KLHL6, TTC7A, LRRC73, TPX2, SELPLG, CPXM2, RTN1, DRP2, SPINT2, GABRG3, SFT2D1, XRCC3, CACNG7, ZNF839, GNPTG, KCNG1, OSBP2, CPNE6, PCDHA13, PPP2R2B, PCDHA10, ADSS1, MAP4, LMO3, FCGBP, UNC13C, SLC16A6, SLC22A3, SHANK2, SDR42E1, ABITRAM, ANKS3, IGHMBP2, DNAJC27, PHF23, NFX1, TMSB10, IMPDH1, GALK2, RAD23A, NELFCD, OPLAH, TNFAIP8, PIAS1, STX6, PAK3, REPIN1, FAN1, HEXB, ARL2BP, ANKRD11, MACIR, CD9, BMPR2, MPZL3, ACTR3, PNMA2, RASGEF1C, ZCCHC4, CPNE2, SLC46A1, ELMOD2, GARIN5A, ESCO2, MYL6B, MPV17L2, PFKFB2, EEF1G, CDK9, REEP5, TMOD3, MAD1L1, ANAPC15, LRRC40, NDUFAF4, SYTL1, CENPE, ZRANB3, CUL9, WDR41, HTR1F, POLR3K, ATG14, KCNN3, PDE4D, ARHGAP4, KRT9, HSD17B7, COG7, DNM3, SHROOM2, SLC25A1, GLYR1, PTK7, LRP12, EEF1B2, TAF8, HECW1, PICALM, GCNT2, MED13L, HRAS, TOMM20, TGFB1I1, TUBA8, TENT4B, TMX4, RPL13A, GDPD1, OXTR, GPC1, MAP3K7, MAD2L1, SYBU, ARSG, ADAMTS8, SWSAP1, NR2C1, FAABTP, PAQR4, LRRC3, ATP6AP1, FSTL5, ITSN2, DYRK2, NECAB2, GPR107, CD2BP2, MORF4L2, ZNF100, ETV5, GRAMD1A, CENPF, CMC2, KLHL12, SETDB2, MYO9A, COLGALT1, INKA2, GMCL1, TBC1D1, B3GNT7, EVC2, OAZ2, LYPD1, SGSH, HS3ST1, PRKD3, AGBL4, SEC23IP, MCM8, RBM33, INTS1, GFAP, CCNT1, LRP8, HSPH1, RSKR, TMEM119, PYROXD1, MTURN, CAPNS1, TIMCC, TAF9, GAA, NPNT, CEP83, TENM1, MYH7B, CACNG5, RELT, TRIM37, DLEC1, RTTN, TXNDC17, SNRNP70, SNRPN, MATN4, GTF2H4, XBP1, MED9, MCFD2, UFL1, POLH, KIF18B, CDC5L, ZDHHC23, RAD9B, PLSCR3, TPPP3, ZWINT, IMMP2L, RPS24, TTPA, PUSL1, NUDT4, SUPT6H, SLU7, LGI1, LMO2, RNF214, GNPTAB, PGAM5, BRINP3, HR, MARCKS, ETS2, CCDC110, STON2, MTHFSD, UVSSA, SYT5, RPS6KA3, TPRG1L, NAGK, COL24A1, EPDR1, GTF3C3, SULT1A3, EXT2, SEL1L3, WDR59, ELP6, PCDHB4, CCND1, BCKDK, EPC2, XPO1, KCNT2, ZNF583, RPL5, FOXM1, UBE2I, ISY1, ANAPC13, RAB9A, PDS5B, OPN3, HDAC11, CCR2, NSG2, GREM2, IPO11, DCST2, DNAAF19, H1-0, NCAPG2, CIP2A, RRAGD, TCFL5, SPRY1, PIK3C2B, RETREG1, NUP214, POLR3GL, SHTN1, FGF12, SHPRH, NT5C3A, BNIP5, ZNF385B
Column: elife-61531-supp3.xlsx-A-Cortex-striatum-Unnamed_1
Caption: factors Sp1 and TCFs appeared to be the most relevant upstream factors (Figure 3E, **Supplementary file 3**)  The results of TFBS enrichment analysis in different data sets.The list includes the results from the TFBS enrichment analysis using the following lists as a template: (A) DEGs in D. (B) First 2940 DEGs from the list in A sorted by adjusted p-value. (C) DEGs 2941 to 5090 from the list in A sorted by adjusted p-value. (D) First 2940 DEGs from the list in B sorted by adjusted p-value. (E) DEGs 2941 to 4741 from the list in B sorted by adjusted p-value. (F) DEGs in E

Genes (6): HNF1A, PAX4, FOXO4, MAZ, TCF3, REPIN1
Column: elife-61531-supp3.xlsx-A-Cortex-striatum-Unnamed_8

Paper: PMC7939550 (part 1 of 3)
